Paper: PMC8062507
Source: Rummagene, which extracts columns of genes from supplementary tables. Genes are given as human symbols even where the study used another organism, and not in the table's order.

Column: 41467_2021_22604_MOESM21_ESM.xlsx-Sheet1-Unnamed_1
Genes (13): DNAJB11, GLRA2, SEC13, GRPR, ADORA2A, SSR3, CREB3, RPN2, HTR2A, ADCY2, CALR, NPR1, DAD1

Column: 41467_2021_22604_MOESM20_ESM.xlsx-Sheet1-Supplementary_Data_17_The_differentially_expressed_proteins_involved_in_IAG_secretion
Genes (10): ACOX1, LAMB1, CAMK2B, MAPT, ITGB1, AKT1, LAMC1, GNAO1, FLNA, HSP90AA1
